Gene lists read by software from the paper's tables and supplementary files (Rummagene). Names were converted to human gene symbols, whatever the organism studied; row order is not kept.

Genes (287): PDPN, ITGB2, PIGL, BATF3, KIF9, N4BP2L2, PHYH, MYOCD, RUNX3, FAM174B, ICA1, IL2RB, FXR2, KIF4A, NDC80, NME3, VRK2, RAD51AP1, CEP55, ABCG8, TMEM132C, RPL39L, SLC44A3, GFPT2, VRK1, BUB1, PMP22, KIF15, CDRT4, VAV1, TRIP13, BLM, GABRG2, TP53, CENPK, PCDHB2, RUBCNL, PTPN12, DEPDC1B, EMP3, ASPM, GINS2, ATP1B2, NCOR1, PCDHA2, CCL5, MCM10, CTHRC1, FSCN1, EYA1, WARS1, CCNB2, CDCA7, PLEKHA6, SAT2, MAP2K4, TRAM2, TYMS, CD53, GZMA, LCP2, CDCA8, ZWINT, SHBG, CENPU, ERCC6L, FYB1, CXCL10, ORC1, CENPV, IGF2BP3, MMP9, RBM38, CRYL1, NASP, MAP4K1, GINS4, CST7, SIT1, IMPG2, CEP295, SHCBP1, CD70, GTF2I, TOP1, SHISA6, TEKT3, BARD1, SP140, TM7SF2, CPXM1, CDC6, DLGAP5, SACK1D, NUF2, PPFIA1, GRIN2A, NCKAP1L, TGS1, COL6A2, NCF2, NRAS, CORO1A, PBK, EMILIN2, IL21R, PCDHA3, HMMR, MND1, ADA, COTL1, HVCN1, TTC19, KIF11, FAM47E, HS3ST3A1, EPSTI1, FLNA, MCM2, AIRE, P4HTM, SOX15, NFE2L3, COX10, SYTL2, KIF20A, GPR65, ATAD5, USP1, DTL, NKAPD1, ITGAL, KIFC1, NMI, LOXL2, ADORA2B, SLAMF7, RHEBL1, BRINP3, CDC45, DOCK2, SLC16A1, CHD6, KRT74, DNAH9, FBXW10B, TMEM45B, CDC25A, CDRT15, CTTN, RAD51, E2F2, SASH3, GBP1, PMAIP1, CDC20, DIAPH3, BCL2A1, GZMB, SLC12A3, BTG4, PRR14L, CDCA7L, FCER1G, POLE2, IGF2BP2, NABP1, PTPRC, CCDC33, SPC25, SATL1, PRPSAP2, SLC38A5, TTC39A, PIMREG, MAP4K4, CD300A, LCK, TMEM131L, MEN1, HCK, GDF5, CTSV, NUSAP1, EZH2, PSRC1, CYTIP, MPDU1, LIMCH1, MYO1G, CD86, CCNA2, PIGN, WDR76, HYCC1, MCM4, PIH1D2, IL4I1, CENPH, PCDHB14, HELLS, CENPF, BMAL2, STPG3, PCDHB16, MAD2L1, TNFSF9, SMARCB1, MCUB, RRM2, LMNB1, BIN2, FERMT3, ELAC2, PCBD1, GRM8, PRIM1, MTFR2, DLAT, STK17A, AIM2, IFI16, UBE2C, ANLN, DEPDC1, CD48, RAC2, KIF2C, DIXDC1, ANO1, CLEC2D, PCDHA6, PRKD3, HS3ST3B1, CENPA, EEF1A2, LAPTM5, ZC3H12B, CKAP2L, GRIA4, AURKB, MYBL2, CDCA3, TNFRSF9, CALN1, RIMS1, CD109, PVRIG, CENPW, TCF19, TTK, EXO1, PALM2AKAP2, CHEK1, RAD54L, EIF1AX, OIP5, TGIF2, TRIM24, DNAH14, SOCS1, PLEK, SLC7A7, TRAF3, LRRC75A, ARHGAP44, IFI30, SERPINH1, FBXO5, POLQ, BUB1B, TEAD4, ITGA4, HAS2, SLC5A10, TRIM49, TOP2A, CENPE, CDKN3, IL7R, IFITM1, FADD, SLC43A3, DSCC1, KIF14, ZNF18, ACAP1
Column: 12859_2021_4146_MOESM1_ESM.xlsx-Table_S37-39-Table_S37_The_gene_set_related_to_cisplatin
Caption: (TCGA) datasets, including multi-omics data (gene expression, CNA, and mutation) and drug responses (Table **1**)  Additional file 1. Supplementary Tables

Genes (286): TTK, BATF, PIGL, TRIM16, NMI, CORO1A, SHCBP1, S1PR5, TPX2, AURKB, BUB1, PCBD1, SPC25, PCDHB6, SPG7, DSCC1, GNA15, PALM2AKAP2, MAP2K4, KIFC1, KIF2C, PCDHB11, CALN1, PLA2R1, TK1, LCP2, MCM2, DIAPH3, CDC6, KRT5, MVP, TRIM2, AIF1, PTPRN2, SP110, FCER1G, SORBS2, USP43, PPP1R9A, ASPM, PRR15L, EZH2, AGAP1, PRR14L, SLC1A1, ANKFY1, CARD16, NCF4, BST2, RHEBL1, CDRT4, KIF14, CDCA3, ADORA2B, DEPDC1, COL17A1, BUB1B, CENPK, ZNF18, PCDHB13, POLQ, GLB1L2, ANKRD18A, IFI16, PSMB9, SHBG, ZWINT, RAD51C, POLE2, MND1, TP53, WDR76, PMAIP1, RMI2, COL7A1, GTSE1, CCDC33, NCOR1, KRT14, NME5, FAT2, MCM10, ZNF687, TMEM132C, DTL, ARHGAP44, CCNB3, IGFLR1, MYO1G, MTFR2, CEP55, HMMR, LILRB2, SOX15, KLC3, GALNT17, LIMCH1, SP140, CHPT1, SKA3, PCDHA6, RAC2, CENPU, RAD54L, CDC20, ADA, TCF19, CSTA, BAG6, CLEC2D, CDCA8, IL20RB, ZSWIM7, AIM2, TTC39A, KIF4A, TAGLN2, ZZEF1, TEKT3, EPHA8, RAP1GAP, TOP2A, CST7, HS3ST3A1, RAB17, ITGB2, GINS2, DSC3, NUSAP1, NASP, BATF3, SLC22A25, GLP2R, ANLN, HGD, GNG7, PMP22, PPM1H, HYOU1, ZNF724, GPSM2, TAP1, C1orf115, TYMS, TIPE2, XAF1, DEF6, GINS4, NCF2, ZNF66, CENPF, PHYH, SHC2, CENPA, SLF2, SASH3, ZNF286A, DEPTOR, CEP295, DAPP1, SELENBP1, MKI67, KLF15, IFITM1, SNAI2, SORT1, LST1, OIP5, FAM47E, KIF11, ENPP4, TLCD4, CENPE, PIRT, FSCN1, P4HTM, PLAAT3, FLNA, TOM1L1, KRT6A, CD53, TAP2, TRIP13, TMEM40, UBB, CDC45, SYT13, PIMREG, PLCB4, KIF20A, ICA1, CKAP2L, UBE2C, CCNA2, COX10, HCST, CLEC2B, MCUB, NDC80, TTC19, DSE, GAS7, GRIN2A, DLGAP5, TSPAN12, ERCC6L, MPDU1, GPR87, PPP1R18, ARHGAP30, SLC25A4, DHRS7C, TMEM220, CD300A, RUNX3, FXR2, TTC6, S100A8, PIF1, PIGN, PCDHB2, CCL5, CCNE2, CYB5D2, CDC25A, CDCA7, AKAP7, BNC1, TBC1D26, MX2, PLP2, MYOCD, PBK, LAPTM5, PCLAF, CLDN3, SH3RF2, KIF9, ELAC2, SHISA6, GJB5, RAD51AP1, DNAH9, CD3D, NUF2, CENPM, ACAP1, ATP1B2, MYBL2, EVC2, CRYL1, ATP9A, RRM2, UBL3, WASF3, CDRT15, EXO1, GOT1L1, GRM8, IFI44, BCL2A1, LY6K, GTF2I, CCNB2, BLM, CDKN3, HS3ST3B1, SAT2, PSRC1, CFAP54, GRIA4, GDF5, SH3BGRL2, VRK1, RAD51, CYSTM1, RCVRN, PCDHB14, CD86, FYB2, PIM1, KIF15, CASP1, IL21R, FBXW10B, S100A9
Column: 12859_2021_4146_MOESM1_ESM.xlsx-Table_S37-39-Table_S38_The_gene_set_related_to_temozolomide
Caption: (TCGA) datasets, including multi-omics data (gene expression, CNA, and mutation) and drug responses (Table **1**)  Additional file 1. Supplementary Tables

Genes (288): ACOT7, PLEK2, SHQ1, ARSJ, DSG3, FOXQ1, TENT5B, TEAD4, AHNAK2, CYB561D2, TOP1, CA12, GJB2, SLC7A5, MTTP, IL20RB, HOXD10, ITGA6, CTSV, CDCP1, ZNF66, FEZ1, FRG2C, SLC25A20, INHBA, RHOA, CLMP, CCDC160, SPOCD1, ITGA2, MAP2K1, RASSF1, SETMAR, MROH8, MMP13, COL5A2, MICALL1, COL5A1, EGR1, S100A7, FAT2, F3, GJC1, SETDB2, SEMA3C, VSNL1, LY6K, DLK2, IL5RA, KRT15, WBP1, FHIT, COL13A1, PROCR, MMP3, ZCWPW2, MSANTD3, MMP14, OR4P4, GJB6, PERP, FGFBP1, TMEM158, ZSCAN20, IFIH1, TENM2, LAMA3, DSC2, MARK1, HSD17B11, H1-3, KRT6B, ATXN2L, CA9, FHL2, KLK10, FOSL1, MBD6, FZD6, BMAL2, ZNF750, CFAP251, FAP, AFAP1L2, FERMT1, GJA1, SFN, FOXF2, TENM3, DSP, QKI, EFNB2, MMP10, FOXP1, ULBP2, GSDMC, EDEM1, SERPINB5, ST6GAL1, SATL1, HOMER1, FRMD6, KRT14, TMEM40, KLK5, GLI3, PMAIP1, PTGFRN, CACNA2D3, LIMA1, ARL8B, SLF2, PTPRZ1, TNC, GJB3, LRMDA, PTMA, UGT3A1, GRHL1, SVIP, PPP2R2C, IL17RD, PLAU, COL21A1, TTC6, SPATA12, ST6GALNAC2, LY6D, ITGA3, CAMSAP2, ZMYND10, PPP1R13L, BHLHE40, GPC1, S1PR5, GPR15LG, KLK8, PRNP, MTPAP, BDKRB1, IPO11, HYAL2, TUSC2, KCTD1, SLC43A1, KRT6A, CELSR1, PPP4R2, KRT17, ADAMTS9, FAM133A, SLC6A15, PI3, MMP1, PITX1, SULF2, ROBO1, SH3PXD2B, TRIM29, MITF, TWIST1, FOXD1, EPHA2, LOXL2, COL16A1, COL17A1, CRABP2, COL7A1, SPRR1A, PDLIM4, TAFA1, EGFR, CNTN3, PKP3, KLK7, POSTN, MB21D2, ZDHHC8, CPA4, TPBG, IGFL1, SCCPDH, TUBA1C, GXYLT2, CELSR2, CDH13, TMEM115, COL12A1, ADORA2B, CLMB, CALML5, CDH3, HRH1, JAG1, PCDH7, GPR87, BAHCC1, RBMS3, NUTM2G, RAB38, MSX2, TFAP2C, SERPINB7, LAMC2, HSPA4L, PTHLH, KRT5, SNAI2, RHOV, TUBB6, IRF6, ACSM3, SERPINB3, IL1A, CALN1, ESRP1, PRRX2, PKP1, TRIM17, IFFO2, HSPA2, EPPK1, SPRR1B, DSC3, GSDME, ITGB6, CRYBG2, SUMF1, BNC1, THBD, PPP1R14C, PDZRN3, SLC26A3, GJB5, VGLL4, HRAS, ZNF717, VEGFC, POPDC3, NOL8, KLK6, SH2D3A, FSCN1, ADM, FRMD4B, RGS20, ID3, FJX1, RSPH4A, BCL2L11, ARHGEF3, NOMO1, SLC2A1, KLF5, SLC22A6, JUP, PTPN1, SPHK1, LYPD3, CACNA2D2, SACK1A, CAV1, HOXD11, RAC1, CDK5R1, S100A2, STAMBPL1, ROBO2, JAG2, ATG7, PGF, ANGPTL5, CNTN4, SYNM, FCRL3, CAPNS2, TMT1A, DLX5, S100A14, APPL1, UPP1, HOXC13, HESX1, LAMB3, CEP162, NPRL2, RHBDL2, FASTKD5
Column: 12859_2021_4146_MOESM1_ESM.xlsx-Table_S37-39-Table_S39_The_gene_set_related_to_docetaxel
Caption: (TCGA) datasets, including multi-omics data (gene expression, CNA, and mutation) and drug responses (Table **1**)  Additional file 1. Supplementary Tables

Paper: PMC8152321
